Paper: PMC6575181
Source: Rummagene, which extracts columns of genes from supplementary tables. Genes are given as human symbols even where the study used another organism, and not in the table's order.

Column: pnas.1821770116.sd06.xlsx-Dataset_S6-Unnamed_1
Genes (13): CCL2 CCL3 CCL4 CCL5 CXCL1 CXCL10 CXCL2 CXCL9 IL13 IL15 IL6 IL7 IL9

Column: pnas.1821770116.sd02.xlsx-Dataset_S2-Unnamed_1
Genes (28): CCL2 CCL3 CCL4 CCL5 CXCL1 CXCL10 CXCL2 CXCL5 CXCL9 DKK1 FGF23 IL10 IL13 IL15 IL17A IL2 IL3 IL5 IL6 IL7 IL9 LIF POMC SOST SPP1 TNFRSF11B TNFSF11 VEGFA
